Paper: PMC7329558
Gene lists read by software from the paper's tables and supplementary files (Rummagene). Names were converted to human gene symbols, whatever the organism studied; row order is not kept.

Column: 12889_2020_8991_MOESM1_ESM.docx-4-S1
Caption: Searches were conducted on electronic databases with no start date restriction through to **1**  Additional file 1: Supplementary Table 1. PRISMA-S, search results, screening decisions and search strategies
Genes (17): RPS5, RPS24, RPS17, RPS13, RPS15, RPS20, RPS25, RPS23, RPS29, RPS18, FAU, RPS21, RPS27, RPS26, RPS19, RPS16, RPS28
